Source: Rummagene, which extracts columns of genes from supplementary tables. Genes are given as human symbols even where the study used another organism, and not in the table's order.

Genes (1000): LIPG ITGA4 SEMA4B LTBP2 MST1R SUN1 B4GALNT3 GAS6 THBS1 PLTP THY1 ROR1 DPY19L4 NCAM2 ARSB PCDHGB5 PDGFC ACTN4 ADGRA2 SCAP MCOLN1 PGAP3 SORL1 TENM3 TPST1 CD82 GGCX CDH2 ANGPT1 NPTX2 F2R PPT1 LGMN SLC15A4 ULBP2 LGALS1 PGAP1 ST3GAL6 CD83 LRIG1 ERBB3 ADCY9 PPIB SERPINA5 SERPINE2 EMC1 DSC3 SLC24A3 HPSE SORCS2 P4HA2 PXYLP1 MERTK KIAA1549 B4GALNT1 C1QTNF6 ABI3BP POFUT1 POSTN CPD COL18A1 PLPP2 CADM3 MRC2 GOLM1 CACHD1 FAM234A MUC5B GDE1 SLC1A4 SLC2A13 RCN3 SUSD5 EPHA4 CHST7 EDIL3 P2RX4 CEMIP2 ATF6B RFNG COL1A1 CD36 SUN2 HSPA13 NOTCH3 COLGALT1 SCAF11 PCDHGC3 NBL1 EMC10 CTSD ADGRF1 KLK5 CD200 PSAP MAN2A1 SLC2A9 PLPP3 DSE TCTN3 CHST14 TNFRSF1A PLXNB1 QSOX2 ITGB2 ACP5 COLGALT2 LEMD2 CEACAM6 STS POMGNT2 ATRN CTSF LCN2 MPZL1 PCDHB4 GALNT1 NAAA EDEM3 COL6A1 CLN5 GDPD5 ERAP1 LRPAP1 MMGT1 SORT1 SERPINA3 TMED7 TMTC3 OLFML2B RCN1 LRP1B FLNA POFUT4 SLC17A5 CNN3 PTGFRN KLK6 SLIT2 SLC39A8 ENTPD3 HEPHL1 CREG1 NOTCH2 BST2 CNTN1 MELTF NPTN GLMP DSC2 PIGG GGT5 EDEM1 ADAM9 SLC29A1 ITM2B ATG9A SSR1 APCDD1L ST3GAL4 DSG3 SLC26A2 LY6K LAMA5 AMIGO1 ARSK TXNDC16 TM9SF3 ADGRL2 PLOD2 HNRNPU SEMA5B MICA PPIA TPP1 TLR6 HLA-E SYPL1 TPST2 PTPRM SPPL2B NTN4 TMEM259 TNFRSF11A GLRB GREM1 LNPEP ADAMTS10 P2RX7 DNER CADM4 PTPRJ CNPY3 SPINT2 LGR4 SCARA5 EXT1 SPRING1 ACE NDST1 C1RL VSIR LRRC8A PCDH1 TCN1 SUSD2 EFNB1 LAMA2 PTPRG SULF1 CDC50A CD58 LFNG ACTBL2 SCNN1A CFI SLC29A2 SMPDL3B ITGA1 ITGA6 FKBP10 UST DAG1 SLC35A5 NHLRC3 PODXL COL4A2 KRT7 PRSS35 DSG2 ST3GAL1 ANPEP NAXD TMEM245 SPPL2A PLXNA3 DGCR2 CACNA2D2 SIRPA GOLIM4 CREB3 COL5A3 SLC1A5 BPIFB1 IGSF1 SLITRK4 BGN FAM171A1 RNASET2 ACHE GALNT10 F11R TSPAN1 TMEM231 MEGF8 YIPF3 THSD4 POGLUT1 ITGB8 IL10RB CLPTM1L NAGA SLC36A4 SSR2 P2RX5 PLPP1 CLMP ST3GAL2 GAA EPHB2 C4BPB IL11RA PCSK2 TPX2 CLCA4 TXNDC15 SLC15A1 ABCA12 ANTXR1 TOR1AIP2 B3GNT2 FGFR4 ADAM8 FAM174B TLR3 HLA-DRB1 EFNB2 CP PCYOX1 SIL1 DPP4 NRCAM ADAM22 BACE2 TM9SF1 TMEM131L ANO1 CERS6 TSPAN3 ANGPTL4 PCDHA6 CANT1 EMP1 UGGT1 SCN4B NTRK3 TMED4 ACP2 IGF1R EOGT SLC6A2 ATF6 CLPTM1 PLXNA1 IFNGR1 ACE2 CLCN3 ITPR1 SERPINI1 C1R JAM3 HSPG2 CPE PROM1 TNC SLC12A6 MFGE8 B4GALNT4 APP GPR107 MYORG SLC39A14 ITPRIP BSG CRTAP TM2D3 CACNA2D1 PCDH17 WNT6 ADGRG2 COL2A1 ICAM2 VAPA P4HTM PCDHA12 PLAU CSF2RA ATAD1 TUBB CHPF GXYLT2 IGSF3 FKBP9 CNNM4 VSIG10 TFRC PLXND1 CFH TMEM87A LAMB1 SVEP1 FAM20C ITGB6 TENM2 ATP6V0A2 SLC39A10 ARSD ASAH1 UGT8 NECTIN1 CTSV HMCN1 ITGA2 ITGAV ITGB1 NCR3LG1 IL1RAP APLP2 TRPC6 CTSH TOR3A EIF2S1 CDCP1 COL3A1 CDH13 SLITRK6 PIGT ATL3 FRRS1 NCLN IFNAR1 FAS IFT74 CDH11 VTN ITGA9 NPC1 HLA-A FKRP FAM171A2 IL17RD COL12A1 TGFBR2 FAM234B ARID4A LYPD3 PDGFRB NDST2 PPIC MUC16 LAMP2 PCDH7 SPARC PBXIP1 DPP7 LIFR MPZL2 GALNT18 ADGRA3 CRB2 MINPP1 MAN2B2 NPR3 CD70 COL6A2 COL7A1 PCDHGB7 AMIGO2 TGFBR3 PTPRA CD151 FLRT2 CD46 TMEM248 PIGR GLA DCBLD2 TYRO3 PTTG1IP GGT7 ITGA3 OLFM2 GRID1 CASD1 ITGB3 COL6A3 SLCO3A1 FGFRL1 SCNN1B MYRF MXRA8 SLC9D1 MAGT1 EFNA5 LIPA ERO1A SGCE MGAM FAT1 SMO LCAT SERPINA1 ENTPD5 OS9 AREG ABCA1 CCNJL PLXNA2 GNS POGLUT3 FCGRT LEPR CD96 LINGO1 S1PR2 CD63 LOXL2 CD109 LTBP3 MME THSD1 SUCO ESAM LAMC3 MFAP3L CTSB ST6GALNAC1 IFNGR2 ENTPD2 ROBO1 PNLIPRP3 DISP2 CHPF2 CDH4 CD44 GALNT17 CD276 IDUA SERPINB7 ITGB5 GALNS MUC12 SERPING1 PCDHB3 COL16A1 SIAE SGSH CEACAM5 PLBD2 SLC20A2 NPR1 B4GALT5 ICAM1 PRNP P3H1 MGAT5B BMP7 ERFE FAP ASPH CD74 GFRA1 CRELD1 NTRK2 SLC22A5 B4GALT6 POMT2 FKBP14 UGGT2 EFNB3 HEXB SLC3A2 LMF2 SUMF1 PODXL2 EMB DCBLD1 ABCA8 FAT4 TUSC3 CTSL TGFB3 PSG5 LTBR EPHA3 CD47 SCARB1 PLOD3 THBD SLC44A1 BMP4 TCTN1 PLXDC2 TM2D1 ADAM17 TF NCSTN PXDN FN1 EPHB3 MILR1 SDK2 LRFN3 LDLR GLT8D1 CELSR2 FAT3 ELFN2 TMPRSS11E IKBIP AGA KLK8 PLBD1 CLDND1 EFNA4 CD22 HMGCR ERV3-1 ICOSLG IL6ST ABCA7 ITGA5 C1QTNF2 MANBA ANO9 CDON INSR VNN1 EXTL3 EMID1 ENPP5 PKD1 FICD UNC5B TSPAN15 M6PR NRROS ERBB2 LAMC1 LINGO2 PTPRS IL13RA1 IGSF8 EMP3 B3GALNT1 EMILIN2 FLRT1 TMEM106B FSTL3 IL4R GLG1 JAM2 TTC17 CTSA SEMA4F PLXNB2 PLXNB3 CRLF1 CHST10 LONRF1 ELOVL6 HYAL2 SLC15A2 OR6C76 ATP6AP1 SLC6A14 FLRT3 SLC46A1 SEMA3A TMPRSS13 TGFB2 GNPTAB ST14 CHST12 PGAP6 PLOD1 CD59 P3H4 U2AF1 PTPRK GPC1 IL27RA LRP10 GOLM2 CPAMD8 FGFR3 BMP1 ELFN1 NPTXR P4HA3 SPOCK2 GALNT13 SMPDL3A VASN SULF2 LRRC32 TNFRSF21 ERAP2 TFPI GINM1 CLCN5 CD9 OLFM1 LRP1 SLC12A2 SLCO4A1 IGFBP3 MDGA1 SLC6A15 ECE1 CDH6 IFNAR2 FSTL1 NEGR1 THBS3 B3GNT5 EIF2AK3 TMX4 ADAM10 MUC4 NAALADL2 ADGRF4 GPNMB PCDHGA8 OLFML3 LOX HLA-B LAMA3 IL17RA TLR2 GUSB TMEM9B LIF ALG9 ROBO4 HFE FLT3LG NCEH1 A2ML1 SLC1A3 ADGRG1 COL5A1 IDS PROM2 SLC28A3 TXNDC11 CEACAM1 ROR2 DCHS1 CD274 LAMA1 MUC5AC TMPRSS2 MGAT4B BTD MBTPS1 SCUBE2 PRCP SEMA3F DKK3 ADGRL3 TMEM87B CDH3 TGFB1 TSPAN6 MICB PLD3 ITGA11 PLA2G15 CERS2 GABRP POMT1 CPM SLC39A6 ADGRF5 PDE6C IL13RA2 SUSD1 PTPRU SERPINF1 ERMP1 BCAM NEU1 ANOS1 GNPTG TTYH3 SLIT3 CD14 IL22RA2 LRRN1 PNPLA6 RTN4R ADAM15 SEMA5A TPBG VCAM1 GAPDH SNED1 ECM1 WFS1 LAMA4 HHIP DCN PLD5 GBA1 COLEC12 SEMA4G TMED9 TACSTD2 SEZ6L2 HEG1 IGF2R VIM TMEM200B TSPAN9 HS2ST1 CPA4 PIEZO1 SDK1 SLC8B1 THBS2 FNDC10 P3H2 SLC7A1 CHST3 GANAB SERPIND1 ALCAM NRP1 SLC9A7 TINAGL1 CD55 SCARB2 LRP11 JAG1 TMX3 DSG4 ROS1 NEO1 FLT4 VCAN NOP56 PVR CLIC1 ICAM5 PTPRF ADGRG6 CD68 CPQ DNASE2 NFASC STIM1 OSMR FOXRED2 LMAN2L SLC11A2 FGFR1 CREB3L2 APOD LAMP3 CADM1 ANO6 TENM4 SLC5A3 POFUT2 CTBS HMGB1 MAN2B1 HLA-C BTN2A1 PTK7 ENPP1 FBN1 F3 ERVMER34-1 CDC50B L1CAM KIRREL1 HSP90B1 GCNT2 SLC12A9 MIA3 MSLN TGOLN2 LY75 PCDHB6 ST6GALNAC2 SEMA4D ITGB4 GGT1 TMEM132A FRAS1 TAGLN2 LRP5 LTBP1 GRN CLU EFNA2 PCDHGA7 MXRA5 SLC34A2 ELAPOR1 NPC2 TMUB1 CSPG4 ABCA2 STEAP4 MCAM LRG1 HYOU1 SEL1L ATP1B1 LGALS3BP H6PD ADAMTS15 OSTM1 COL1A2 ALPP B4GAT1 TRIL HGSNAT LUM CHST11 PTPRZ1 ATP1B3 SEMA4C RARRES1 BMPR2 P4HA1 ITGA10 PON2 B4GALT3 OLFML2A PLAUR COL5A2 TFPI2 ITGA7 B3GALNT2 SLC2A1 SLC5A1 SLC43A3 QPCT PCDH9 NOTCH1 HS6ST1 SLC4A7 NT5E NKIRAS2 IGSF9 KIT HEPH EMILIN1 FAT2 SMOC1 TSPAN8 CERS5 ATP1B2 CERCAM SERINC3 TMTC4 LAMP1 CNTN3 RRBP1 BPNT2 S1PR3 TMEM181 CPVL LMAN2 TIMP1 MET TMEM25 NUP210 STT3B COL14A1 PDIA3 KRT5 TOR4A EFCAB14 TLL2 VDAC2 ERGIC2 AGRN EGFR CREB3L1 PIGN CTSC TMEM131 CSF1 GCNT1 CLCA2 NTM SLC44A2 ADAMTS2 FMOD HS6ST2 PAPSS1 GXYLT1 LAMB2 SELENON STT3A TMEM63C TOR1B EPHA5 CD40 NEMP1 FKBP7 CELSR1 CRELD2 LMBRD1 SEMA3C LAMC2 ADAMTSL4 KIAA0319L RPN1 AZGP1 GLB1 SGCB APMAP ERO1B HLA-DQB2 PPT2 MGAT5 CALU LRRC15 CA12 PACC1 SV2A FOLR1 GALNT3 GDF15 LRRC8B SLC7A2 SEMA7A FBLN2 LRIG3 LAMB3 IL7R GALNT5 BST1 CNTNAP1
Column: pr2c00332_si_001.xlsx-A_Asn_AspSites_R_norm_imp-genes
Caption: pr2c00332_si_001.xlsx

Genes (1002): ELOVL6 BMP1 NHLRC3 TTC17 ITGA4 PON2 PODXL DCBLD2 WNT6 NDST2 GCNT1 LRRN1 ATP1B3 SSR2 SERPINI1 LRPAP1 CANT1 SUMF1 EPHB3 TMTC3 NTRK3 EGFR TGFB2 TFPI SLC22A5 ITGAV A2ML1 EFNB1 TENM2 PIGN OLFM2 ATP6V0A2 SDK2 GXYLT1 ST3GAL4 NPTN ANPEP CEACAM1 TM9SF3 TMPRSS13 CADM1 ANO9 ACHE TMEM106B ATP6AP1 YIPF3 ANO1 GALNT13 PIGT NEO1 TMEM131 CD55 CTSF CDH13 VASN PPIB PLTP EDEM3 PBXIP1 SEMA4G SUSD5 SNED1 FKBP14 ACTN4 GXYLT2 ICAM1 NEU1 DNER TENM3 FRAS1 SEMA3A CFH ENPP1 MILR1 PCDHGB7 SCNN1B PLXNA2 FGFR1 ADAM10 PCDHA6 ADCY9 CD274 TAGLN2 PDE6C CLDND1 AMIGO1 SEZ6L2 TRIL OLFML3 SLC39A8 PCDHGC3 SLC5A1 U2AF1 SLC7A2 SLC7A1 HEPHL1 PROM2 EMP1 WFS1 SLC9A7 SLC39A14 ERVMER34-1 MRC2 LCN2 CTSH MUC5AC SLC15A4 IFNAR2 FRRS1 CDH3 PSAP CD40 GLMP P4HTM DGCR2 TMEM131L POFUT2 LAMA1 LMAN2 THBS3 FGFRL1 GOLM2 PCDHB4 TMEM181 FAM234A LGALS3BP TCN1 ALG9 RRBP1 ACE2 HLA-A ELFN1 PPT2 SLC1A4 CD82 PNLIPRP3 BPIFB1 ERBB2 PLOD1 NOTCH1 TPP1 TMEM87B CPD PLPP1 CLCN3 GREM1 CP IGF1R LRRC8B PCDH17 ITGA9 DPY19L4 IL4R NOTCH2 EPHA5 ADGRF4 SLC34A2 PDGFC LYPD3 HS6ST2 LAMP2 PTPRF NDST1 NCEH1 PTK7 FBN1 COL18A1 LAMC1 LRP11 NKIRAS2 ROBO4 HEPH LTBP2 COL1A2 CPQ MAN2A1 PXYLP1 GAS6 SEL1L CDH2 SLC12A6 CD46 ADGRG2 PCDHB6 PSG5 STEAP4 NCAM2 P3H4 STS PGAP6 TGFBR3 VDAC2 FN1 CD83 NAXD MPZL1 KIRREL1 MDGA1 EMP3 ERAP1 ADGRA3 COL5A3 DSC3 CRLF1 PCDHGA7 ASAH1 SLC2A13 CRELD1 SIL1 B4GALNT3 SLC46A1 IFNAR1 ACP2 ITGA1 ITPRIP SLC15A2 PTPRS GALNT1 B3GALNT2 PLBD2 ADAMTS10 IGF2R JAM2 SPARC LRP5 ITGA11 CDH6 ENTPD2 LTBP1 LRP1B COL5A2 SGCE ELAPOR1 SLC39A6 BMP4 AZGP1 PNPLA6 CREB3 IFNGR2 CDON COL12A1 SUCO HLA-DRB1 HSPG2 ADGRG6 CALU HLA-E GDPD5 MAN2B2 CLN5 TMX4 ST3GAL6 GOLM1 GLA SCAP ERMP1 LGR4 TOR4A IGSF9 ESAM PLXND1 ABI3BP GALNT3 SLITRK6 MBTPS1 GLT8D1 ADAM15 LAMA3 EMID1 TINAGL1 NRROS UGGT2 SERINC3 B3GNT5 SIAE SPINT2 ROBO1 CD68 SDK1 SEMA3F CHST10 CREB3L2 IKBIP SLC36A4 F3 FBLN2 ERV3-1 CLU SEMA5B DSC2 QPCT CNTN3 TNFRSF11A ITGB3 ADAMTSL4 SLC17A5 MAGT1 PDIA3 CD276 LRRC32 IGSF1 CDC50A PLPP2 EFNA5 SLC1A5 CDC50B SEMA4D C1R CLCA4 ACE CERS5 COL5A1 LRIG3 FOLR1 LAMC2 TLR3 TGFB1 PLAUR GAPDH SERPIND1 EDIL3 TXNDC11 C1QTNF2 SLC12A2 BACE2 ACTBL2 BST1 GLG1 L1CAM TPST2 LOX ERAP2 CREG1 FLRT2 PCDHB3 PACC1 SLC43A3 CEACAM6 PTPRK ECM1 TGOLN2 ATRN GNS KLK8 SLC15A1 CD109 ICAM2 SLC9D1 CHST14 ARSK GALNT5 LEPR GCNT2 MFGE8 NAALADL2 MICA HYAL2 MGAT5B FAM171A1 TGFB3 EMC1 PTPRJ ATF6B PLD3 CNPY3 MSLN MMGT1 CPE NT5E SCNN1A BPNT2 SERPINB7 CSPG4 QSOX2 PIGG TGFBR2 PAPSS1 UNC5B TPX2 SPPL2A IL13RA2 TRPC6 TM9SF1 P4HA3 PCDH1 PTPRU CFI LONRF1 SGSH EOGT IL11RA LINGO2 PLA2G15 PLXNA1 LCAT LOXL2 FLNA EFNA2 SLC35A5 PPT1 AGRN PLXDC2 VIM SPRING1 BST2 CLPTM1 APMAP TTYH3 LRFN3 LY6K CERCAM SELENON ITGA7 TOR1AIP2 P3H2 CTSL LAMB3 GALNT18 OR6C76 MST1R GDE1 COLGALT1 ABCA12 MXRA8 LRP1 COLEC12 NRCAM GGT5 SSR1 PLXNA3 FAS ST6GALNAC2 POMT2 IL7R TMEM259 HLA-DQB2 TMEM245 CA12 HGSNAT UGT8 THSD4 HS6ST1 COL6A2 CPM VNN1 SCAF11 ROR1 TCTN3 GPNMB EPHA4 CLCN5 LAMA5 ERGIC2 ARSD COL4A2 SLCO4A1 C1QTNF6 POMGNT2 GLB1 RCN1 F11R TMEM25 CCNJL CD74 PTPRA TSPAN1 OSTM1 MGAT4B FAM174B MUC5B SMPDL3A KIAA0319L SLC6A14 P4HA2 TSPAN3 EPHA3 LUM ECE1 SYPL1 CACNA2D2 DSG2 KRT7 CSF2RA TMED9 P4HA1 TPST1 CADM3 TMEM248 AREG EXT1 SLC26A2 GUSB IL13RA1 RPN1 LRG1 SLIT3 THBS2 EMILIN2 FMOD PRCP CHPF2 CLMP EMC10 NPTXR GINM1 GPC1 S1PR2 SERPINA1 ATAD1 CD9 ITGA2 ADGRG1 TM2D3 LGMN TMPRSS11E HNRNPU POGLUT3 BSG DPP7 MPZL2 ENPP5 LY75 OLFML2A IL17RA AGA PCDHA12 LTBP3 SLC5A3 TLR6 LDLR GGT1 NCSTN TXNDC15 DNASE2 FGFR4 NPR1 INSR P3H1 B4GALNT4 COL1A1 SLC2A9 LMF2 ATF6 SCUBE2 SLC28A3 SEMA3C SGCB ROS1 ABCA2 SLC3A2 COL7A1 DPP4 CNN3 MET TNC FGFR3 ADAM17 ST6GALNAC1 HLA-C FLRT3 CTBS TSPAN15 TIMP1 RFNG CD151 TMEM200B ALCAM LINGO1 CDCP1 DKK3 SLC2A1 SEMA4B TMED4 VSIR ITGA3 APLP2 SLC24A3 PTTG1IP B3GALNT1 B3GNT2 VTN CERS6 RNASET2 SLC1A3 TMED7 ADGRL3 PGAP1 DCHS1 H6PD ITGB5 APOD EMILIN1 MAN2B1 IL27RA NTN4 CERS2 PTPRG EXTL3 CPA4 ADGRA2 MIA3 P2RX5 HHIP TMEM231 HMGCR KIT LAMA4 JAM3 CRTAP DSG4 PIEZO1 TUSC3 CASD1 EMB PLBD1 SLC29A1 ATL3 FKRP FAT3 TXNDC16 TLL2 HSPA13 SORCS2 MCOLN1 GAA KLK5 CNNM4 CTSC HEXB GDF15 FOXRED2 PLPP3 LMAN2L SV2A SLITRK4 OS9 FKBP7 FAT4 ATP1B2 CLIC1 SLC44A2 BMP7 MCAM TFPI2 BTD FLT3LG GALNS FSTL3 GPR107 DISP2 LAMP1 FSTL1 SEMA4C DCBLD1 SLIT2 VCAM1 IL22RA2 PPIA STT3A SUN1 B4GALNT1 B4GALT3 PCDHGB5 SEMA4F CTSB ERO1B PROM1 PGAP3 RTN4R FAM20C NAGA BCAM FAP TLR2 ADAM9 CD36 JAG1 ITGB8 MME ABCA1 PLOD3 ICAM5 ITGB4 HSP90B1 ADGRF5 ITGB1 POFUT4 CPVL SMOC1 MFAP3L IFT74 IGSF8 VCAN RARRES1 FAT1 PTPRM IL6ST MUC16 B4GALT6 ELFN2 PLXNB1 ARID4A NCLN IL10RB LIPA MUC12 LMBRD1 CEACAM5 TMPRSS2 NOP56 TMX3 OLFML2B FAM234B B4GALT5 NTM TYRO3 EFNB3 SVEP1 NCR3LG1 GOLIM4 ITGA5 NOTCH3 MELTF HEG1 CTSD NPC2 SEMA5A CD44 DAG1 PLXNB2 CTSA POSTN ATG9A CHST12 ALPP SLC20A2 ICOSLG IGSF3 PKD1 CD47 PDGFRB NTRK2 EIF2S1 PPIC IDS MEGF8 CD63 SORT1 ANTXR1 CNTN1 EFNA4 LEMD2 ST3GAL2 IGFBP3 CTSV DSG3 OSMR CACHD1 COL16A1 SUSD1 SLC11A2 SLC12A9 SERPINA3 SERPINE2 LAMP3 STT3B ITGA6 GGT7 POGLUT1 CD200 C1RL THBS1 MXRA5 GABRP CD14 BTN2A1 UST FLT4 CHST11 CREB3L1 PRSS35 LAMC3 TMEM9B PCDHGA8 BMPR2 APCDD1L COL2A1 NFASC MICB TSPAN8 PLAU SUN2 LTBR EDEM1 GALNT17 SCARB2 GALNT10 TENM4 F2R CRELD2 COL14A1 C4BPB KLK6 NPR3 ITGB2 EFCAB14 FAT2 TMEM132A ULBP2 COLGALT2 RCN3 MGAT5 TM2D1 SLCO3A1 M6PR HS2ST1 IL17RD SLC39A10 HYOU1 CD59 DCN PODXL2 LIFR PTGFRN NEMP1 ABCA7 LRIG1 UGGT1 SULF1 TSPAN6 APP TFRC ERBB3 ADAM8 SERPINF1 NPTX2 SPPL2B G6PC2 EFNB2 SLC44A1 CLCA2 GFRA1 OLFM1 CD58 SEMA7A CELSR2 ROR2 MINPP1 CDH4 CELSR1 CD70 TACSTD2 TMTC4 LIF GRID1 VSIG10 TF FCGRT SCARA5 CRB2 FICD POMT1 CEMIP2 HLA-B GANAB THY1 ERO1A CACNA2D1 SERPING1 ACP5 TOR1B SLC29A2 ANGPTL4 STIM1 SIRPA NRP1 SLC8B1 SLC6A15 ERFE TNFRSF1A FNDC10 P2RX4 SPOCK2 SMO CHST3 ASPH CHST7 ADAMTS2 ATP1B1 GNPTAB TMEM63C NPC1 ST14 ITM2B CLPTM1L CNTNAP1 SLC4A7 P2RX7 CSF1 AMIGO2 SMPDL3B HMCN1 LRRC8A NECTIN1 POFUT1 NUP210 PLOD2 TMEM87A SCN4B PCDH7 LAMA2 PCDH9 KRT5 FAM171A2 CPAMD8 LGALS1 CDH11 GLRB COL3A1 NAAA LRRC15 SUSD2 FKBP10 SORL1 ADGRF1 SCARB1 GNPTG EIF2AK3 IFNGR1 GBA1 SLC6A2 COL6A3 TMUB1 ABCA8 LNPEP B4GAT1 S1PR3 IL1RAP COL6A1 PLD5 THSD1 MUC4 TSPAN9 LRP10 DSE ITPR1 VAPA ENTPD3 PLXNB3 TNFRSF21 CD96 CADM4 LFNG ADAM22 FLRT1 ADAMTS15 LAMB1 ANOS1 MANBA SERPINA5 KIAA1549 BGN ANGPT1 MYRF TPBG PEMT HPSE PCYOX1 ENTPD5 NEGR1 FKBP9 ANO6 ITGA10 THBD MERTK IDUA LIPG GRN NBL1 MYORG GGCX MGAM HMGB1 PCSK2 TCTN1 SULF2 ADGRL2 LAMB2 HFE ITGB6 PIGR PVR CHPF PTPRZ1 TOR3A ST3GAL1 PXDN PRNP ARSB TUBB EPHB2 CD22
Column: pr2c00332_si_001.xlsx-B_Peptide-genes; pr2c00332_si_001.xlsx-C_Protein-genes
Caption: pr2c00332_si_001.xlsx

Genes (28): VASN CPM INSR FLT3LG SEMA4D GLRB CDON PLPP3 SDK1 PLXND1 EPHA4 SEMA4G NPR3 ITGB2 TMEM25 SUSD2 CSF2RA TSPAN15 LRRC8B ADAM22 PLXNB3 HLA-B AMIGO1 FLRT1 SORCS2 FAM174B TMPRSS2 EFNA4
Column: pr2c00332_si_001.xlsx-D_TNBC_top_cell_surface-genes
Caption: pr2c00332_si_001.xlsx

Paper: PMC9442790
